Source: Rummagene, which extracts columns of genes from supplementary tables. Genes are given as human symbols even where the study used another organism, and not in the table's order.

Genes (52): MMP15 DRD1 CTIF TMEM68 PPP1R9A PLAG1 CSNK2A2 PON1 DSPP ZBTB7C CCDC54 ASB4 KIFC3 GPR39 MOS CFAP20 ZNF319 SPMIP8 FLT4 LYN TGS1 HSD17B13 GOT2 MOB2 USB1 WWOX PRSS54 LYPD1 NCKAP5 CNGB1 JAKMIP1 HSD17B11 NUDT9 SLC38A7 PPP2R2C RPS20 CNOT1 DMP1 DUSP8 SFXN1 WFS1 XKR4 SETD6 HRH2 CFAP263 PON3 GINS3 NDRG4 DYNC1I1 PDK4 PON2 SPARCL1
Column: DataSheet_1.docx-0-Gene_name
Caption: genes are shown in Table 4 and the complete list is presented in the “**Supplementary Material**  Click here for additional data file

Genes (102): EIF3L SCN11A PICK1 COL5A1 TNKS CRY2 KCNK13 LGALS1 PRKAB1 POFUT1 COMMD7 P2RY1 KIF3B LARGE2 SRRM4 TTC21A PTPN23 GALR1 TM9SF4 XKR7 CCDC60 XIRP1 PPP1R3B CCDC12 MAPK8IP1 EFCAB8 ZNF621 LCOR PHF21A CSPG5 CCM2L EFCAB11 RXRA TRIOBP ASXL1 MBP CSRNP1 RPSA GGA1 SLC25A38 TMEM233 ZNF236 GORASP1 LGALS2 WDR48 FCN1 PEX16 CIT PLA2G6 BPIFB2 ZNF619 HSPD1 PDRG1 MYL3 POLR2F CREB3L1 OGFRL1 EN2 PIK3AP1 CCR8 VPS50 SETD2 CX3CR1 KIF9 INSIG1 PLAGL2 RPL14 PTH1R SLIT1 SUN5 CALCR ELP6 ANKRD54 SH3BP1 MAPRE1 CDC42EP1 NOL12 HSPB8 DNMT3B RBM33 MYRIP ZFPM2 MICALL1 KLHL18 GCAT PDXP BAIAP2L2 TDP1 SLC35C1 MBNL1 ENTPD3 HCK CNPY1 CHST1 SCN10A SLC16A8 SOX10 GALR3 NOL4L MOBP EIF1B SCAP
Column: DataSheet_1.docx-1-Gene_name
Caption: genes are shown in Table 4 and the complete list is presented in the “**Supplementary Material**  Click here for additional data file

Genes (45): DET1 SHLD1 PLAGL2 SCN7A FERMT1 NDRG1 TTC21B DNMT3B ZNF814 NLRP12 MCM8 MRPL46 BPIFB6 CHGB MRPS11 KIF3B SCN9A BPIFB3 NTRK3 BPIFB4 SCN1A LRRN4 AEN ST3GAL1 TM9SF4 MAPRE1 SUN5 COX7A2L ISG20 ZNF331 PKDCC KCNG3 BPIFB2 ZNF451 COMMD7 CCN4 EML4 CRLS1 MTA3 POFUT1 EFCAB8 BEND6 NOL4L TRMT6 ASXL1
Column: DataSheet_1.docx-2-Gene_name
Caption: genes are shown in Table 4 and the complete list is presented in the “**Supplementary Material**  Click here for additional data file

Genes (33): LETM2 ZW10 NHLRC3 CRYGD SV2C SHLD1 NSD3 CRYGB CRLS1 FGFR1 STOML3 QRFPR PTH2R DDHD2 CRYGC POC5 SLCO3A1 PLPP5 MCM8 PROSER1 IDH1 GPCPD1 CHGB PLEKHM3 LRRN4 PIKFYVE FERMT1 CRYGA FREM2 TRMT6 TRPS1 LHFPL6 RERG
Column: DataSheet_1.docx-3-Gene_name
Caption: genes are shown in Table 4 and the complete list is presented in the “**Supplementary Material**  Click here for additional data file

Paper: PMC7057717
